Gene lists read by software from the paper's tables and supplementary files (Rummagene). Names were converted to human gene symbols, whatever the organism studied; row order is not kept.

Genes (5): ERCC2, MSH2, RAD51, XRCC1, XRCC2
Column: oncotarget-10-527.nxml--Unnamed_0
Caption: polymorphism and RAD51 -4601A/G polymorphism between the group of patients and healthy controls. (Table **3**)  The refSNP and thermal conditions for HRM analysisXRCC1hMSH2XPDXRCC2RAD51

Paper: PMC6355183
